Paper: PMC4610139
Source: Rummagene, which extracts columns of genes from supplementary tables. Genes are given as human symbols even where the study used another organism, and not in the table's order.

Column: v1.xml-Table_3-Gene
Genes (10): ATM BRCA1 BRCA2 CDH1 CHEK2 NBN NF1 PALB2 PTEN STK11
